Paper: PMC12380605
Gene lists read by software from the paper's tables and supplementary files (Rummagene). Names were converted to human gene symbols, whatever the organism studied; row order is not kept.

Column: 41375_2025_2668_MOESM1_ESM.pdf-33-Hidours_of_AraC
Genes (21): TRIT1, HMGCR, RABGGTA, SREBF1, LSS, FDFT1, FNTB, FNTA, PDSS1, IDI1, ABCA1, SREBF2, PGGT1B, GGPS1, MVK, PTAR1, PDSS2, RABGGTB, GAPDH, FDPS, ACLY

Column: 41375_2025_2668_MOESM2_ESM.xlsx-Supplemental_Table_1D-Additional_GSEA_Gene_Lists
Genes (45): LIPC, GGPS1, TM7SF2, CYP7B1, PMVK, APOE, LSS, ACAT2, SCAP, VLDLR, IDI1, FDFT1, MSR1, EBP, MYLIP, LDLR, SCARF1, MVD, NSDHL, HMGCR, SQLE, HSD17B7, LRP1, DHCR7, ABCG1, CETP, MSMO1, SC5D, CYP27A1, PLTP, SREBF2, FDPS, ABCA5, DHCR24, HMGCS1, LCAT, NR1H3, LBR, SCARB1, APOA2, CYP51A1, SCD, MVK, SREBF1, INSIG1

Column: 41375_2025_2668_MOESM2_ESM.xlsx-Supplemental_Table_1D-Unnamed_1
Genes (21): SCD, HMGCS1, GGPS1, TM7SF2, FDFT1, DHCR7, LSS, SQLE, PMVK, EBP, MSMO1, MVD, DHCR24, SC5D, IDI1, HSD17B7, NSDHL, MVK, HMGCR, FDPS, LBR

Column: 41375_2025_2668_MOESM2_ESM.xlsx-Supplemental_Table_1D-Unnamed_2
Genes (9): ABCA5, ABCG1, PLTP, APOE, SCARB1, LCAT, CETP, LIPC, APOA2

Column: 41375_2025_2668_MOESM2_ESM.xlsx-Supplemental_Table_1D-Unnamed_5
Genes (8): VLDLR, SREBF2, LRP1, NR1H3, SCAP, SREBF1, ACAT2, INSIG1
